Gene lists read by software from the paper's tables and supplementary files (Rummagene). Names were converted to human gene symbols, whatever the organism studied; row order is not kept.

Genes (44): AR ESR1 ESR2 ESRRA ESRRB ESRRG HNF4A HNF4G NR0B1 NR0B2 NR1H2 NR1H3 NR1H4 NR1I2 NR1I3 NR2C1 NR2C2 NR2F1 NR2F2 NR2F6 NR3C1 NR3C2 NR4A1 NR4A2 NR4A3 NR5A1 NR5A2 NR6A1 PGR PPARA PPARD PPARG RARA RARB RARG RORA RORB RORC RXRA RXRB RXRG THRA THRB VDR
Column: v1.xml-Table_2-Genes

Paper: PMC3781591
